Source: Rummagene, which extracts columns of genes from supplementary tables. Genes are given as human symbols even where the study used another organism, and not in the table's order.

Genes (15): FGF2, KIT, AR, IGF1, TGFBR3, NTRK2, PPARG, ESR1, NGFR, EGR1, DLC1, CAV1, CD34, IGFBP6, FOS
Column: f1000research-13-178643.nxml-Table_1-Gene_ID

Genes (14): ADGRL3, NLGN1, NCAM2, PLXDC2, PDE11A, SHANK2, SEMA3D, FAM78B, AR, PRKG1, NEGR1, ID1, CDH4, AKAP6
Column: f1000research-13-178643.nxml-Table_2-Gene_ID

Paper: PMC12375911
